Gene lists read by software from the paper's tables and supplementary files (Rummagene). Names were converted to human gene symbols, whatever the organism studied; row order is not kept.

Genes (11): C2, MT-ATP6, MT-ATP8, MT-CYB, MT-ND1, MT-ND2, MT-ND3, MT-ND4, MT-ND4L, MT-ND5, MT-ND6
Column: 41598_2023_Article_35937.nxml--Gene; 41598_2023_Article_35937.pdf-2-Unnamed_1
Caption: The mitogenomic sequence of a curated Norwegian specimen of A. m. mellifera (KY9**2**)  Apis species & subspecies mitochondrial genome organization. Coding Regions for comparisons among species [left] are listed in their 5′ → 3′ coding order, with light-strand coding regions (italics) as their reverse complements. Coding regions for comparisons of subspecies of A. mellifera with reference to A. m. mellifera [right] are shown in their 5′ → 3′ order on the heavy strand, with light strand regions described from the heavy strand. Differences between species and subspecies gene region and triplet lengths are due to indels necessary to maintain spacingBasesND2CO1CO2ATP8ATP6CO3ND3ND5ND4ND4LND6CYTBND1Totals

Paper: PMC10256785
